Paper: PMC10588107 (part 3 of 6)
Gene lists read by software from the paper's tables and supplementary files (Rummagene). Names were converted to human gene symbols, whatever the organism studied; row order is not kept.

Column: 12915_2023_1728_MOESM1_ESM.xlsx-TableS1-Unnamed_26
Genes (196): F13A1, GRAMD2A, CSF1R, SELL, NNAT, FCER1G, MYO1B, CPN1, PELI2, CORO2B, DNM3, SRD5A2, DNAJC10, GLUL, ABCG2, SH3BGRL3, NT5E, WNT16, CLEC9A, CFD, LGALS4, SFTA2, MIB1, CD14, PPIH, RAB25, PPARD, CHM, CRP, SPRR1A, HSD11B1, RNASE2, CDH5, FFAR4, KRT18, MCAM, ATP5IF1, ANTXR2, CTSK, DRC1, UNC13A, ARMH2, LPAR1, GALNT9, USP53, SYCP2, CST3, POPDC2, FABP7, LRRFIP2, LRIG1, ABCA9, PTPRC, CD40, ADAM19, EPOR, ZBTB16, GCNT2, MDK, FBXO32, LCN2, SPOCK1, SMPD3, TRA, SLC5A12, TCF21, FOS, INSL5, NCAM1, PTPRE, COMMD3, COL1A2, DUT, CYB561, CD74, S100A6, CTSE, TNFRSF21, KRT7, CD47, CD72, FNDC3B, MEIS1, SPHK1, HSPB6, DALRD3, FBXO43, CCR7, GRIN1, NREP, ELOVL6, CFP, FCER1A, ABTB2, CADM1, C1QA, SERPINE1, GEM, HYDIN, TNFRSF9, PLS3, CHCHD3, NES, ALDH2, GZMA, BST2, THY1, AQP9, CDK4, GSN, IVL, IL3RA, SPX, CUX2, TFRC, NR1I4, PTGFR, CCDC91, MLPH, BEX2, ENG, S100G, PGLYRP1, TRPS1, CRYBA1, PPA1, CD28, CALCRL, NKX2-2, RIPK2, CLEC4D, GSTA2, CLEC4E, CHST9, LTF, RB1, ADAM12, MLC1, PRLR, KLHL3, CD63, MAOB, KLRK1, LPCAT4, MYL9, ERBB2, CACNG2, NRP1, HCK, DLG1, MS4A4A, ZYX, MAGEH1, KIT, DCN, MYH6, RBP1, ATP5F1B, CD93, DPPA4, PHF24, LDHB, HTR1B, NRGN, TWF1, DOCK9, KRT8, LCT, CD3G, GSTA3, GPX3, COX6C, ITGAV, CTSL, PIP, TLR4, CD96, NLRP6, POMC, ITGA1, SLC22A12, CHN2, DENND1C, ADGRB1, EMCN, HLA-DQA1, FUT4, ECRG4, IL18, CRACDL, ITGA2, PROM1, ISL1, CD36, PODXL, ESR1

Column: 12915_2023_1728_MOESM1_ESM.xlsx-TableS1-Unnamed_27
Genes (196): FCGR3A, COX7C, DERA, TGFB2, ERBB4, MAOA, NAPSA, FOS, INPP5D, LRG1, ABI3, CDH5, TLR9, EMP2, TTN, AR, CXCL10, ARRDC5, CSF3R, EPOR, CCL22, CD5, SST, ATP7B, NOSTRIN, DPPA5, ADAM12, AGO2, ACVR1C, CST9, TUNAR, SELP, UNC5B, DNAJC3, CD1B, ATP5MC3, ITGA4, SERPINH1, PTMA, CNTN5, CTSL, CDA, CD79A, HMGCS2, CXCL12, CARHSP1, COX17, CHCHD10, IL2RA, FCER1G, HEY2, NOS2, WNT2B, BEX3, CD74, CEACAM5, IDO1, NCAM1, MLPH, OTOGL, CORO1A, CCN2, SELENOP, EOMES, LGALS3, HCN1, PXK, BCL11A, DAW1, ITGA3, ACVRL1, SOAT1, CDRT4, GNAI2, CRP, UBR4, LIF, WFDC1, DLK1, LILRB2, FLT1, NT5E, CAPN13, POU1F1, SLC47A1, SGPL1, NREP, TAF7, MMP7, SPRY1, CACHD1, PLCB2, CDKN1A, KLK1, APAF1, DRD2, LRRC57, GGCT, ITGB1, IGFBP7, GABRP, COL9A3, CKB, ITGAE, NID1, CTSE, CRB2, IGFBP4, TYMP, GFRA2, PPARG, ONECUT1, CD58, CIT, CD96, TP63, MICALL1, MNDA, COL19A1, DYSF, ITGA1, LGR5, ERMAP, NPHS1, MSR1, DAB1, SOD3, PROM1, KRT19, CARD10, SYCP3, SRGN, THY1, SLITRK6, OXTR, PIEZO2, KCNMA1, BLVRB, IQCK, RNASE3, MSN, IGL, COL11A1, CTSB, FLI1, GALNTL6, NHSL1, PPFIBP2, TBX3, HEG1, MADD, NCR1, IL6R, MPZL1, SLC6A13, CLEC4E, NME9, CD59, FCGR1A, CCP110, ITGA8, FRMD4B, PHACTR1, CLDN4, COL14A1, CST7, BSG, SIGLEC6, LSP1, CD163, FOSB, MDH1, CBARP, IL33R, RAC2, GSTT1, ISL1, PROX1, LAT, LCN2, SYNJ1, LYPD8, FGFR3, EGFL8, MYLK, MYBPC3, DCN, MSLN, EFCAB10, BCCIP, CAMK2G, MXI1, SMAD1, CACNG7, EIF3M, C8G

Column: 12915_2023_1728_MOESM1_ESM.xlsx-TableS1-Unnamed_28
Genes (192): SLC14A1, NDN, LUM, NR4A3, GRM8, CLU, KIF6, CSN3, GAPDH, CFL2, CETN1, EMC6, CD1A, CD9, NPAS3, APOBEC1, CADPS2, CDH13, CYYR1, FUT4, AOC3, NOX4, PRL, CD180, FGF10, ATP5PF, IL2RA, CD79B, ARG1, NNAT, IL3RA, CD72, IL24, DMKN, MBNL3, COL25A1, THRSP, CD52, ARHGAP31, FCGR1A, NOTCH3, SCGB2A1, CREB5, CD79A, RELB, CD1E, EFHC1, ENPEP, PDGFRA, CEACAM6, DENND2C, CD14, ETV6, ITGB7, COTL1, PCOLCE, MEP1A, TFRC, GPR37, LSR, POU2F3, AGER, KRT5, TRB, ETS1, EIF4EBP1, MSMB, DPEP1, KRT23, GNPDA2, PPM1D, CDH5, CXCL2, DLL4, PTPRC, OR13C4, CSF3R, CASC3, CRIP2, HDAC6, ITGA9, CRP, CLEC18A, CDC37L1, HSD11B1, FCGR2A, DGKA, PARD3, CEACAM8, CXCL17, THBS4, CLDN5, HHEX, MAPRE3, LIN7A, NGFR, ADAM12, CCL2, CD24, BNIP3L, CELA1, GOLGA7B, RBBP4, GFRA1, DLL3, ECE1, MESD, CCDC28B, TBX4, KCNJ1, GGT7, CTSA, SLAMF1, IL7R, MUC1, CKM, CALB1, PRKCA, HAS2, MORN3, IGF1, OST4, PDIA5, CASZ1, GAP43, MCAM, CXCL10, HRH2, PCOLCE2, LGALS2, ITGA8, MYBPC1, MC4R, ADAP2, EPHX1, CPE, BIRC5, ITGB4, MYO1B, STEAP1, TAC1, FZD2, HIF1A, CD36, PAK1, ADGRE1, SIRT1, BMPR1A, IFI30, TYROBP, PAX5, ADAMTSL4, COL11A1, CCN2, ASRGL1, CARD10, CTSG, CARS1, P2RX7, MYO5A, CORO1B, DNASE1L3, FCGR3B, NT5E, PCP4, TAGLN, CD81, TGIF1, VCAN, CDKN1C, GSTA3, CASP3, NDUFV2, COL11A2, FCGR2B, GATA2, LGALS4, IL4, FECH, PIRT, RNF186, MVB12B, DCN, PRF1, ELK3, LCK, LTF, CA3, CSN2, RAX, PTP4A3, TEX101

Column: 12915_2023_1728_MOESM1_ESM.xlsx-TableS1-Unnamed_29
Genes (186): HTRA3, PRSS23, CD274, PALD1, CAV1, COX6B1, ASGR1, CASZ1, ADORA3, TCEAL9, MOGAT2, NKG7, CTSL, KIF9, CDS2, GSTM5, ECSCR, PRKN, ERICH2, DEPDC7, CXCR4, PDGFRA, MARCHF6, BIRC5, FOXF1, RBFOX3, FOSB, SRXN1, BMP5, ITGA3, GPC1, F13A1, CSF3R, LYZ, NWD1, MLN, ITM2A, DNAAF3, ATP5IF1, CD79B, MFGE8, MUC16, ASCL1, GPR171, DNASE2B, GPR22, CLEC10A, GATA5, NUDC, CD19, CPNE5, NXT1, ETV1, HOXD8, PDLIM3, SNX31, CD55, COL24A1, CD9, STAR, ARAP2, IRX2, CD163, KRT8, KLRB1, CD63, MYOM1, PTGS1, GAD1, CD151, DOCK1, CST8, PLBD1, BRINP1, LST1, GFRA1, CXCL8, CXCL17, CST3, ADRB2, FABP3, CTSG, CLRN1, CBX3, CTSV, CDH18, COL12A1, ATP1B1, CSF2RA, NT5E, LGALS4, FKBP2, PHGR1, GPHN, FXYD1, CRIP1, FGF7, LIF, IGSF6, DNASE1L3, CSN1S1, IGFBP7, ITGA4, EGFL7, CTSD, DPEP1, IL4, NOTCH2, RBBP5, PWWP2B, MMP7, CXCL2, SCGN, AGO2, PTGDS, CHCHD10, DBI, INHBA, MSI1, SERPINB10, GOPC, DPT, LY6S, WT1, SEMA6D, RAB27A, BTK, ANPEP, CHCHD2, SUGCT, FERMT3, CORO7, IL17RE, HIF1A, C1QA, RHOH, BRI3, THY1, TCP1, SCNN1B, OXGR1, APOLD1, ITGA9, CLEC14A, ERH, ITGB6, CAMKV, JPH2, EMILIN1, CD80, NR1I3, GJA1, LRTM1, THBS1, FGFR4, TLNRD1, SLC17A1, CHAD, QKI, CD2, CCK, PDX1, IVNS1ABP, RASGRP2, LY6D, IGLL1, CRH, DIS3L2, LAMP3, PDE2A, ITGAV, CTNNAL1, HIVEP2, IAPP, CALB2, GFAP, CDHR1, PROM1, PPP1R1C, ONECUT1, SPINK1, NBL1, NFIX, CFH, WNT5A, CCR6

Column: 12915_2023_1728_MOESM1_ESM.xlsx-TableS1-Unnamed_30
Genes (184): CD68, GATA1, IFT46, PRDM1, RAX, CNMD, CCT5, DPT, CSF3R, PTGS1, PDE4B, CXCL2, IYD, PTGDS, COX7B, ITGAX, KRT8, MCM3AP, GJA1, ALCAM, BEST1, IL13RA1, PTGDR, SCNN1G, DRAXIN, TPM1, KCNAB1, LRGUK, MMP14, CXCR4, ISL1, NPB, FASN, ADORA3, AIF1, PKM, CXCL8, ETFB, DPP4, ANGPT1, MUC2, IL4, CAV1, IRAK3, KRT10, MEDAG, C1QB, CLEC4C, COL1A1, CASQ2, DACH1, ETV4, DEFB1, BIRC3, CD80, HES6, COL6A3, KCNT1, AATF, DNAJB11, CREB3, IGFBP6, KCNK16, ASL, RHOH, HAND2, PRDM12, BEX2, GSR, TAC1, MUC20, C1QA, CYP2B6, PLA2G10, CDK5R1, RAI14, DCLK1, KPRP, CD207, RBBP6, RND2, PDLIM7, FOS, CFH, DYRK1A, DISP2, CD69, DDR1, CALN1, GSTT1, MTTP, ITPR3, KCNB2, PDE5A, RGS2, NDNF, CERCAM, SRD5A1, LCN2, GFAP, GFRA2, PGRMC1, PTPRC, LAIR1, NES, BIN2, CD160, CPLX2, SPP2, BCAT1, CCL14, CXCL12, RPE, PAQR8, TFRC, LAMC2, DTX1, TNP1, KCTD12, DNAJB2, ARHGAP27, CDH22, COXFA4L2, CTSG, KAT2B, GRIP1, IL6ST, MPDU1, MMP7, THBS4, SOX8, S100A14, IL6, EFNA1, PENK, CAVIN2, FLT1, CLEC1A, BRINP3, CDK18, CHCHD2, H6PD, RBM20, KL, COL5A2, FTH1, CLEC14A, TINAG, MESD, NR2F6, CSF2RA, FADS2, ACHE, GRM8, CTSC, ADGRG1, PDLIM3, CHST10, KRT14, CST9, LMAN2L, CHEK1, IGLL5, SLC13A3, ENG, TFEB, SEMA3E, BTBD17, CD200, CFHR1, CYSTM1, RARRES1, NEUROD1, CRHBP, CISD1, MGST1, ENTPD2, POU3F1, MAOB, CXCR1, CD24, CD86, JPH2, BSG

Column: 12915_2023_1728_MOESM1_ESM.xlsx-TableS1-Unnamed_31
Genes (173): PLN, MUC1, SLFN12L, LOXL1, RALGPS2, FYB1, CDKN1C, PROCR, TIPARP, APOBEC3G, DUSP4, MSTN, RBBP7, PDGFRA, RAC2, NEDD9, KRT1, RAPGEF6, FTH1, COX5A, MLPH, ARX, LYZ, ITGB4, SLC2A9, KCNC2, DNAL4, LY6S, KCNA2, FCGR2A, BRI3, IL1B, CHAD, TMEM64, CAMK2A, PHLDA1, RUNX1, GJB6, NES, CXCL2, CXCR2, KCNAB1, PDE8B, EPAS1, CCT6A, SOX8, LILRA2, CD70, ASS1, ARSB, MPPED1, CTSL, GP1BA, IFIT3, SPIB, SH3BGRL3, CD200R1, HPCA, CPNE4, MATK, TPM2, BSG, C1QB, KDR, DEFB1, CCL14, TMEM37, FAM124A, SCARB2, LTF, CEBPD, DNAJC3, S100A6, GRTP1, CLU, KRT17, CYP2E1, CITED1, PSIP1, CXCR1, CDK15, CTSS, RCOR1, TNFRSF9, GYPA, PLTP, SERTM1, MMP12, CCL19, HGF, LCN2, CD9, CTSH, NPPB, P2RY14, HIVEP3, ITGA2, DCN, PRDX5, PHLDB2, RGS2, LUM, CD86, EPCAM, CXCL8, HES1, RCN3, TNXB, FBL, PRKX, GLRX5, BTG2, CXCL14, CNPY2, FBXL18, SPI1, COX8A, EPB41L4A, DUSP5, ARID5B, PTF1A, SCARF2, COX4I1, IFT57, MUC4, KAT2B, EFHD2, CLDN1, ROBO1, LRRIQ1, EGF, MMP7, TP73, CST3, ITGB2, PAX3, RNASE2, CSTB, KRT18, MFAP4, EFNA2, CHCHD2, CALCRL, RTN4, PDCD1LG2, GPC4, CD14, PDX1, NRXN3, GJA1, MRPS6, GFRA3, CCL25, CX3CL1, TFRC, CLEC9A, CNTN2, PRF1, DPYSL2, EFEMP1, NEUROG3, KRT15, KRT5, PTN, DUOX2, DES, CDK5, FBLN1, CPNE6, EGFL7, REP15, BST2, CHST11

Column: 12915_2023_1728_MOESM1_ESM.xlsx-TableS1-Unnamed_32
Genes (169): CD226, VEGFA, PRPH, GUCY2C, FHL2, DUOXA2, GPR37L1, ITGAM, MYL1, TCP1, DNAJB9, RGS16, NNMT, ROBO1, NOSTRIN, CDC37, MS4A6A, KRT17, KRT10, PGR, SLC22A8, SCG5, TMEM213, KIF9, RCAN2, CCL18, TMPRSS2, MRC2, RAB38, HEXA, DUSP9, IL33, DEFA1, SAMHD1, GRM6, CGRRF1, CXCR4, ITGAV, IRF2, FBP1, DPCD, CKB, ITGB1, TUBB3, DGAT2, EIF3L, PHYH, CRYBA2, PDZRN3, CCR7, CHRNA1, THEMIS, FUCA1, SLFN12L, ARHGAP36, MGP, LY6H, CD63, LPAR1, CD24, CD5, CRYM, NDRG1, P3R3URF, IL6, IL2RA, GCLM, CKM, LTC4S, IGFBP6, C1QTNF4, KRT15, IGLON5, EGFR, MUC5B, CCL19, BHLHE41, PRXL2A, TKTL1, CD72, FBLN2, IL4R, CTSC, THBD, FN1, CILP, MYO1A, KCNMB1, TTPA, CPE, POU5F1, COL11A1, CHCHD10, CXCR2, HOXA5, RYR3, PYHIN1, CELF6, NUPR1, ERG, CCL23, CR2, IFI27, ATIC, KCNAB1, OLR1, DUSP26, RBBP8, PCOLCE, CX3CR1, MUC1, SLC12A5, CRIM1, SEZ6L2, CKLF, GPC5, SATB2, ASCL1, CAMK4, CNTN1, KCNMA1, DOCK1, IGLL1, NFE2, ELK3, PRMT1, LIPG, SLITRK6, CXCL12, VSIG4, S1PR5, COX5A, SCARA5, BZW1, MIA, EFNB2, KRT6A, CLEC4C, DLX1, FCER1G, CXCR1, CLIC5, DNASE1L3, ARHGEF1, RGS2, PDGFRB, NKX2-5, DLK1, MFAP5, SLC9A8, DYNLT3, GYPB, TLNRD1, KCNH7, COX7C, PLCE1, EZR, TXNDC8, STC1, HMOX2, LILRB2, FCGR3A, NKX2-2, ITGAX, GRSF1, SGK1, CASR, PERP, NT5E

Column: 12915_2023_1728_MOESM1_ESM.xlsx-TableS1-Unnamed_33
Genes (178): RNASE4, LSP1, SLN, NPR1, CST3, NR4A3, FSTL1, DUSP10, SIGLEC1, MMP11, PHLDB2, EDEM1, CNTN4, ENHO, RBBP9, SLC25A38, TTR, CCN2, SGMS1, KRT7, IL6, CXCR2, GP5, EMCN, SLC1A1, FXYD3, CCL23, ARHGAP39, PIGR, CD74, CHSY1, NRP1, NKX2-2, CCDC89, KRT23, TRMO, DHH, THEMIS, LRRC66, MDK, FOLR1, SPDEF, IL4, BEX1, ACSS2, FCGR2A, LRRC10B, ESAM, CYP27B1, DRGX, ALDH1A3, NEK11, TNFAIP2, TNF, FRRS1L, GYPC, MGAT3, KRT14, MCAM, NTS, CRTAC1, GYPA, GPX8, NR1H4, SDC4, KRT8, CRELD2, PROM1, DOK1, EPAS1, LY75, THSD7A, TEK, DGAT2, CCL18, CDH15, DNTT, PDE3A, ITGAX, COL9A1, KCNMB1, NKX2-3, PDIA2, CHAT, DKK3, TBXT, P2RX4, CTSH, TACSTD2, CDCA7L, SEMA3A, LY6G6F, PDZK1IP1, DRC1, WBP11, CLCA1, MUC3B, NR2F6, COL11A2, SCX, HOOK1, FCGR3B, FUT4, CHRNA4, IRX5, SH2D1A, PLP1, KIT, CXCL1, CRB1, CD81, PTGES2, PGR, FLI1, EFEMP1, KIF1C, CRYZ, COBLL1, EIF4EBP1, IL1R1, IFI27L1, SCARA5, COX7B, CAMKV, IL5RA, ONECUT2, GFPT2, FN1, COL5A2, DEFA1, DOCK5, SH2D1B, GPR37L1, CDK5, CXCL16, NDUFA9, FAM25C, MRPS35, AXL, PDGFRB, IGFBP7, MEF2C, NEUROD4, BIN1, NGF, TMSB10, COX5A, DPP4, CAPRIN1, CD300LG, F8, S100A1, PLET1, EOMES, CCL3, RARRES2, ROBO1, ASCL2, FGL2, SPINK8, TRPV1, GLRX5, HOXB4, CREG1, ELK4, PAQR5, CR2, ATP7B, SIX6, COX6B2, FGF4, LILRA2, MAML3, MGST1, ITGB1, DCN, VEGFA, CLDN1

Column: 12915_2023_1728_MOESM1_ESM.xlsx-TableS1-Unnamed_34
Genes (169): IL5, NLK, HOOK2, NR2F6, CYP1B1, BMP2K, SEMA3D, S100A10, ZPBP2, LUM, CBFA2T3, MYF6, CHCHD10, SOX9, TUBB2A, TRIM32, DKK3, SGMS2, TINAGL1, ETS1, FUT4, CD79A, ADORA2B, ITGA7, NEK6, CSPG5, DEFA3, SLC6A5, CLDN23, NKAIN4, FRMD4B, ERP29, CLDN22, DPP10, KRT6B, SPI1, RAB35, PHGR1, MATK, SYNPR, PADI2, EPHA4, KRT15, BARHL2, CD300LG, DUSP5, CPB2, PRIMA1, PSCA, SH2D2A, PIPOX, COX7B2, NPY1R, MSI2, CCR7, S100A9, ENG, ADORA3, CD40LG, JCHAIN, CX3CR1, LRRC23, TMSB10, COL27A1, RARRES2, PLA2G1B, MME, CCL3, MRC1, LGALS7, PECAM1, MGST1, IRX6, DLX5, TFRC, PIGR, PAWR, LILRB1, RBL1, GSTA4, DPP4, NUDT9, ITM2B, PLCE1, CRIP2, F5, FYRD1, DYNC2LI1, TBCK, CD300A, RIIAD1, GSN, LAMB2, SCARA5, NPPC, SULT1C2, COX5B, SLX4IP, HOXB5, TULP4, UXT, CD34, ARHGEF28, HHEX, CLCF1, GDF3, CXCR4, HYAL2, IFI27, AZGP1, PRLR, PRDX4, EMG1, CALCA, SLC45A2, FLT1, KIF1C, DYNLL1, CTSB, THY1, PDZRN3, CSDE1, CD4, TMEM52B, CDK2AP2, TNFSF11, PIP, CSPG4, PERP, CHD6, SCX, ITGAX, CYB5A, IL6ST, CTSS, LRAT, ITGB3, NUCB2, PALMD, COL4A1, ENTREP3, CYTH4, SLC7A13, RPL23A, EGFL7, PLET1, ARHGDIG, MMP2, MMP14, DEFA1, SMPX, EHBP1L1, SLC25A4, UCHL1, MS4A8, CRELD2, DCTPP1, KLRC1, PRUNE2, FGR, FCGR2B, CLDN18, NCAM1, CUX2, GM2A, FGG, FCN2, SPINK4, LGALS2

Column: 12915_2023_1728_MOESM1_ESM.xlsx-TableS1-Unnamed_35
Genes (162): SERPINA1, VIM, SMPX, IGSF6, DRAXIN, IL32, NAV1, ICAM1, KCNJ11, GNE, LILRA2, TNFSF8, DLX5, CD34, CRMP1, CPD, ITGB5, RBL2, ECT2, DOCK8, KLRC2, PAX6, LILRA4, FABP7, CD36, HMG20A, POU5F1, EPSTI1, TMEM178A, CCL2, DYNLL1, PHLDB2, SERPING1, OAS3, LAMB2, TCAP, RNASE4, PROM1, UBD, TRAF1, QSOX1, SCGB3A1, MT1E, CD40, TMEM130, LILRB4, HTRA3, COPG1, SPARCL1, ERG, PIEZO1, CFLAR, LRRC46, SOX5, CLEC7A, AK4, COX8C, DEFA3, RGS22, CTSZ, CHN1, NKAIN4, NR2F6, COL6A1, PNLIP, MFSD2B, ELL2, CHGA, DOCK1, MCTP1, LOX, DERL3, CCL25, ZNF503, MEIS1, DBI, SLK, CHKA, LY6S, JSRP1, CLN8, SLC25A5, LGR6, DLK1, RHBDD2, DEFA1, FBLN7, ADAMTS1, DLL1, DES, SEMA3E, FPR1, PCSK1, NR2E3, EFNB1, GAB2, GGT1, CPM, RNF133, OLFML3, EBI3, PALM2AKAP2, DCC, KCNJ10, IGSF11, HEG1, TBR1, PTN, CYTH3, SIRPG, ITGA4, ISL1, SMS, CD33, BCHE, NCR1, SPTSSB, TFF3, COX6A2, LAMB3, RGS7BP, CD248, IGFBP2, IGF2BP3, ERBB4, ARNT2, FCN3, CD79B, CASK, EIF3F, SNX7, ITGAL, CXADR, FCGR2C, SPN, PTH1R, COPG2, FCGR2B, FLRT3, TAS1R3, IL4R, CTSV, RBP2, NRIP3, NGFR, RAPGEF5, FN1, EPHA10, S100A11, CFB, MTUS1, TERF1, CXCL10, FXYD2, NDNF, CXCR4, KRT16, PLA2G7, CENPV, PEG10, PDGFRA, PPP1R14A

Column: 12915_2023_1728_MOESM1_ESM.xlsx-TableS1-Unnamed_36
Genes (165): PDXK, GK, LRRC74B, CPNE8, TRPM5, ITGB4, CREB3L4, ITGAL, ERBB4, CFI, LYL1, MEDAG, NRL, LAMC2, ERCC3, PLCE1, ITGAE, DNTT, DEFA3, BLNK, NRG1, HSD11B1, FYB1, CHODL, CETN1, KCTD8, TMEM207, FN1, OLFML3, FMOD, PFDN1, RASSF3, KRT17, DERL3, DAB2, CCDC136, DSCAM, PTH1R, CD34, EHF, FCGR1A, S100A6, CD46, NR2F6, DAAM2, OMP, RELB, DOCK8, ITGA4, GADD45G, ARPC5, IL13, NRARP, SERINC3, COX6B1, GPX4, SERPINE2, NT5E, ESAM, TLR2, KCNJ8, ECT2, ARHGAP15, KIF19, GPX3, CEACAM1, TBX21, AQP3, ANO1, RUFY2, PTPN13, CD9, PNLIPRP1, CITED4, RSPH1, DACH1, SKAP1, EPS8L1, SSTR2, DHH, PLBD1, CYP2U1, S100P, ELOVL1, OPRK1, CD19, JPH3, AQP9, SCTR, DEFB103A, RPRM, EPG5, SERPINA3, SMS, NAPG, CYP19A1, FKBP11, S100B, CHCHD4, YWHAZ, SOX9, SH3RF2, PCSK1, S100A4, HPSE2, LGR6, KCNJ2, PIP, PLVAP, SUPT7L, DEFB1, SLC26A4, ROR1, CTSC, DYNLRB2, LAPTM5, CTSE, ITPR3, NPTX2, NPPB, REG3A, PDGFRA, LRRN4, FILIP1, NKD1, CCT4, ETNK2, PDLIM4, CMTM4, ELANE, NFIL3, DSCAML1, GALNT10, CYBA, CD80, BNIP3, CD163, DCXR, SESTD1, NRGN, HMBS, TMEM229A, FPR3, MYB, FOXQ1, CD36, KLRD1, SLC5A8, EEF1B2, SYNPO2, UMODL1, PROM1, LMO7, ALPL, PDGFRB, EHD4, MMRN1, COL6A2, IFITM2, EIF4EBP1, ZNF423, PLN, BMI1, CCL4, RBPMS

Column: 12915_2023_1728_MOESM1_ESM.xlsx-TableS1-Unnamed_37
Genes (159): TGFBR2, RRM2B, ATP2A3, TSHB, TPSG1, RUNX3, EMID1, SLA2, GIPC2, ASAP3, FHIT, HBA1, HDAC11, B2M, FCGR1A, PDE2A, CD55, CD86, F2RL3, ELANE, SLC4A2, KRT19, FXYD2, COL9A1, TACSTD2, CRIP2, CYTIP, FOSB, TBC1D15, DNAJC12, CYP26B1, SLC12A2, EHF, TBX18, UPK1A, HSPA2, HSPE1, SERPINA5, FABP12, TMEM45B, DIAPH2, LCN8, CLU, ITGB3BP, PCOLCE2, MFAP4, PYY, ELOF1, GTF2H5, FOXA2, BATF3, RBPMS, CEACAM5, PDZD2, CCR5, FCGR2B, CD80, EYA4, PHLDA2, BACE1, LMO7, GPRC5C, SI, PTPRC, KCNMA1, ELF3, SLFNL1, SOX9, S100G, CMKLR1, GATA2, WNT5B, PAX4, EPHX2, LRWD1, KLHDC8A, RGS5, PCBP3, CD200R1, KCNK9, CTXN1, SYNPO2, IFITM3, FABP4, MYL9, FZD6, CIAPIN1, KIT, CD46, PCSK6, PARVB, SLC29A3, SCGB3A1, PLD4, CX3CL1, DCBLD2, EVC2, NTNG1, DHFR, VCAM1, CREB5, ELF1, TNFRSF18, FLT1, CYYR1, FOLR2, AR, EBF2, TAGLN, SPARC, ROR1, LCP2, TSLP, FAF2, FTL, COL4A2, LIX1, SEMA3C, PLA2G6, PPARG, PNLIPRP2, PREX1, RRP9, COX6C, TFAP2A, DNTT, DOK3, HSPB7, CD24, CCK, ME1, CHCHD10, UQCR11, CD63, KCNA1, FDXR, SLC22A1, NUPR1, CSRP1, EFCAB10, EZH2, EMC2, RUNX1, HTRA3, METTL5, RPRD1B, GPIHBP1, FCRL1, PRLR, STIM2, SCN10A, CHGB, PECAM1, CLEC4M, EEF1G, LMOD1, ARHGEF26, CD3E, DHCR24

Column: 12915_2023_1728_MOESM1_ESM.xlsx-TableS1-Unnamed_38
Genes (163): MKI67, EGR1, ERBB2, EMILIN2, CD5L, CD93, MAP6, LOX, ZG16, SPON2, GRM5, ENPP2, EIF2S2, SPOP, EMC7, GK, PCP4, CDH4, FXYD6, DEFB103A, RIMBP2, UPK2, DHCR7, CXCL1, COX7A1, SOX9, SLC16A12, PCSK9, GATA3, PYGO2, EZH1, F8, UQCRB, KLRK1, DPYSL3, SLC15A1, CD14, SFN, PNCK, TUBB, HMOX1, DUSP1, SF3A2, KRT36, MMP9, LTB4R, EPS8, THBD, TRPV5, IFI27, SPOCK2, SMIM23, CD200R1, KCNJ13, TEK, BMP4, FCGR1A, NR1H4, MYOM2, CBX3, PPM1J, IGFBP4, GLUL, EDARADD, MAPRE3, ECH1, GUCA1A, SEC23B, RSPO3, PMEPA1, SIGLEC1, CEACAM6, TAFA2, B4GALNT1, ME2, HSPB6, COL9A2, LHFPL5, IGFBP6, PRDX6, HMCN1, BCAM, TBX5, RGS4, CLSTN3, FN1, HERPUD1, DBI, NEDD9, PPFIBP2, FCGR3A, SCN7A, CPXM1, LGMN, CCL22, EXOC2, PRSS1, CYP2J2, CREM, NGFR, SYN1, PREX2, FKBP1A, HLF, FRMD6, GSTM1, COX4I1, CD27, FAM117A, CDC14B, TP63, MMP7, SPAG16, SERPING1, EPHA6, PDGFRA, CD84, C4B, CHST13, SLC25A17, CD82, PCSK1, CYTIP, RREB1, TRAF4, EFNB2, PHGR1, EFCAB14, HBA2, AQP3, ATP5MK, EFHC1, DCC, IGBP1, DOK3, GHR, ETFDH, GLRX, ITGA4, OSGIN1, CD55, TAGLN, ASB1, DOCK8, MFAP5, EAF2, PITPNB, SKAP1, FTL, SPATS2L, SAA2, LMOD1, TBC1D1, YAP1, PIK3CG, OTX2, TCAP, CD86, ELF3, PPP1R14A, CLEC10A, KIF15, PLEKHA7

Column: 12915_2023_1728_MOESM1_ESM.xlsx-TableS1-Unnamed_39
Genes (162): CD74, EIF3K, KL, TBR1, ELMO1, GABRG2, MGST1, MMP9, CYP3A7, MEI1, ACO2, MITF, RARRES1, CHIT1, TPH2, SPP1, CDK2AP1, UBE2D1, TGFB1, MT1E, HEBP1, PLA2G7, RFX4, SBSPON, TRHDE, G6PD, HBB, CR2, GLIPR2, THY1, GBP4, CCND2, SCGN, AQP1, ASCL2, MEDAG, PPP4R3A, DLL1, TYMS, PPP1R14A, COX6A1, PCSK9, LOX, KRT5, CD82, LAMB3, CDH1, HOXB13, ACTA1, IRX1, CD200R1, RGS5, CD37, MAB21L2, FADS2, SLC2A2, SIGLEC5, RGS18, CABLES1, FOXP4, SLAMF7, PREP, TGFBI, CD8B, SASH1, EXO1, STIP1, SCN9A, RDH10, TAFA1, GIMAP4, SLC25A39, SORBS3, CD9, EMILIN2, HSPB1, OLFML3, ENTPD1, ITGA4, ERBB2, PCBP3, CRISP2, EAF2, EGFL6, SLC38A11, IGFBPL1, MUC3A, FADS6, SPAG17, EMP3, FOXO4, TSPAN8, LY86, CAVIN1, IGFBP6, SPANXN4, CREG2, RUNX1, PPP1R3G, DENND2C, PTGER4, PRSS2, NOS1, COL9A3, GSTP1, HEY2, ISG20, IL23A, IL4, MAP3K7CL, CD68, ADGRE1, ELAVL3, FXYD6, ENKUR, COX7A2, CXCL2, ALOX5AP, GPX3, ETFB, SPRY3, GLUL, POU6F2, F11R, SERPINA1, UPK3A, PI16, B3GAT1, ATP2C2, SSPN, STAT4, UPB1, CNKSR1, FCHSD2, MLF1, LAMB1, CDHR1, TENT5A, FBXO7, FUT4, PIK3R5, EBF1, LOXL1, FRZB, PALMD, CD24, SPDEF, FCGR3A, SLC3A1, PCP4L1, TBX5, FABP4, PIR, MRC1, TP53, KDR, CYYR1, CMIP, ELANE, CLOCK, MFSD6, ENPEP

Column: 12915_2023_1728_MOESM1_ESM.xlsx-TableS1-Unnamed_40
Genes (159): MYL1, GP1BA, CAVIN2, XCL1, THY1, COX7B, CD53, DIRAS2, CD2, SLC17A6, ITIH3, EPB41L5, ACTA1, CEBPA, CSF1, FAM110B, CLIC4, ITGB1, LFNG, TC2N, MMP2, ENG, FAS, CYP4V2, HDC, PHOX2B, NENF, KRT8, BST1, EBF1, TM4SF1, PPDPF, GM2A, HSP90AB1, FAN1, COX6B2, PRX, PCP2, SVIL, DTHD1, MYL9, LSR, CD36, ELOB, CLEC10A, APLNR, MCAM, SPRR1A, FGD2, CD177, CRELD2, DOK3, SMIM22, CD74, SLC51A, MYCT1, FST, MS4A8, RBMS1, CD72, RASSF9, GPX4, DHCR7, TPM1, LRG1, SSTR2, HSPB1, TRPM1, CDK4, GPX1, SETD1B, RUNX2, PRSS8, ELOVL4, FUT4, FAU, PDX1, H3-3B, WNT5A, EDEM1, HMBS, MAP3K7CL, CDH1, CD93, MFAP5, DPYSL3, DLL3, SPATA17, TFF2, FLT1, CPE, G0S2, ASL, S100A6, TGFBI, EIF4EBP1, GGA2, TUBB, FBXL7, RLBP1, TMEM196, FAM32A, IFITM1, SLPI, ADGRG1, ITGA4, LAMC1, BSG, MTUS2, UBE2S, PDGFRA, YY2, PRSS3, CD9, HSPG2, GNGT2, TCP1, CST8, FOXP2, COMMD1, SCN3A, FFAR2, NCAM1, ISL1, EPCAM, XCR1, IL5, TPM2, LDB3, GATM, RAP1GAP, VCAM1, SLC17A3, LPAR1, FAH, S1PR3, ADGRF5, LANCL1, COX6C, F5, CDK17, CCL4, CNRIP1, CXCL6, RNASE4, PPP1R1B, CNIH4, PITPNC1, PDE1A, ERICH2, PROC, RGMA, NCALD, IGFBP7, MRC1, TEX35, FCGR1A, SLC27A1, SERPINB3

Column: 12915_2023_1728_MOESM1_ESM.xlsx-TableS1-Unnamed_41
Genes (147): SPINT2, COX7C, TP53BP1, FSTL4, GJC3, PDC, MT1X, HAND2, EDEM2, SLAMF7, CD68, KRT84, TCF7, LMO3, GNG11, GPIHBP1, CD24, ENPP4, CXCL8, SPI1, EZR, TMEM98, TACSTD2, TNFRSF1A, TNFAIP6, RARRES2, NEB, DDX21, NCAM1, SFTPB, INPP5D, MILR1, HDC, DPYD, PDE1B, LCAT, FCGR3A, MLC1, MUC20, TMEM107, ALDH1L1, SERPING1, GRAP2, CXCR4, GALNT2, IGFBP5, SNCG, CRIP1, SLC6A16, EPCAM, FASLG, PSMD4, NEUROD1, NAV1, IRAG1, CP, FCER1G, RBBP4, CDK5R1, ASPHD2, LIF, EDEM1, SLC51B, S100A16, FEV, EPHB4, FERMT1, CLDN18, HCK, CLEC4C, SLC12A2, CD80, FNBP1, ELOB, S100A10, RELN, SPMIP9, FOXD2, XCL2, LDHB, DLK1, HMGB2, PNPLA3, NARF, GATA4, ICAM1, ETF1, ZFAND1, ECSCR, ADH1A, SMOC1, SGCA, TMPRSS4, PLAC8, HSPA1A, NRP2, SNTB1, CPE, TYR, HSD3B1, IGSF1, RBP4, TPM2, TUBB4A, GCDH, DRD1, LSP1, SULT1A1, SLC26A6, SERPINB5, CNOT6L, MFAP5, SPP1, SERPINB4, SCT, FBP1, IFITM3, GSTA4, CD93, CAV1, ADGRG1, NHLRC4, ITGA6, PTGS2, KLRD1, FGF13, CDH5, FLT4, RAMP3, EXO1, TXN, CYP2S1, CTHRC1, CDKL5, NMU, HP, SFXN5, KIT, GPRC5A, MFSD2A, CD36, PTPRC, DLGAP1, COX7B2, H2BC4, SPEF2, FTL

Column: 12915_2023_1728_MOESM1_ESM.xlsx-TableS1-Unnamed_42
Genes (143): GANAB, APLP2, LAMA5, FOSB, GABRB2, CXCL16, VCF1, ENTPD3, RGS5, ICAM1, IRAG1, PARVA, HK3, EDIL3, CPS1, RRAD, IGFBP6, MSRB3, HES1, COL4A4, GRN, AIF1L, CSTB, FSTL5, GNS, GSTM1, FMO5, HSP90AB1, FYB1, IL1B, F5, SH3PXD2B, ECH1, HMGB3, COX7B2, SLC24A3, CDKN1C, PAX5, CEBPA, TFRC, TIGIT, KCNJ16, CRISP2, CST3, NCR1, COX8A, SAE1, SFTPA1, CTSA, FNDC1, DERL3, MSLN, REG1A, TFAM, CD83, ZFP41, FAT1, ABAT, CALD1, FMO1, GSTZ1, CTSL, PSIP1, TYRP1, VIM, STARD8, TP53BP2, CDK8, SCN9A, RGCC, MZB1, HSPA5, SGMS2, G6PC2, ONECUT1, PPARA, SLC5A1, S100A16, ROBO2, MUC1, CYP46A1, DNMT3B, CASQ2, CIMIP2B, SLC19A1, SYNM, COPG1, ASS1, TOR3A, TACSTD2, TFF1, MYOD1, LGALS1, SLC7A9, SLC12A2, DIAPH2, NEFM, FSHR, IL23A, KRT19, GREB1L, LAT, EDEM2, MRC1, PDE6G, FTL, PLK2, TM4SF4, CIMAP1B, GLTP, ITGB1, SNTB1, TNFRSF12A, HP, FGF12, LCN2, TMEM212, CDH5, LUM, EBP, GATA6, NIBAN3, CYFIP2, TM4SF1, ENO1, CASP3, ENTPD1, CTLA4, IGFBP7, PCSK1, INSR, SLC7A8, TPBGL, FXYD6, TCEAL9, IL11RA, OLFML3, ESR1, LONRF1, SST, KMT5A, PDE5A, DUSP6

Column: 12915_2023_1728_MOESM1_ESM.xlsx-TableS1-Unnamed_43
Genes (139): CDKN1C, GPR132, GABRA1, MYLK, PDE9A, TMEM45B, HOPX, F2R, HFE, SCT, DNTT, CST8, IL1B, LMNB1, TAC1, ITM2A, CHST1, SLC38A11, HYI, ZNF143, GSTM2, ASTN2, KLK3, GRHL2, EEF1B2, TOX, FTL, S1PR5, FTH1, IFI30, GFM1, LONRF2, TMEM212, CRLF1, TRMT61A, FGF2, CPLX1, CYP51A1, NIBAN3, KRT7, FAM174B, CFH, SCARA5, HMGN2, ITGA1, CSNK2B, LGI4, GFOD2, SLC22A15, PARM1, KLRB1, ISL1, TFRC, SLPI, EGFLAM, TIE1, FXYD5, LY6S, CD40, RHCG, KLF17, FOXA1, LAMC2, DNAJC12, HBD, CDK1, TST, PAX3, MME, PPARG, SHROOM3, FUT4, ABCG2, FMN2, CRP, TGM2, ERO1B, ZC3H7A, ATP12A, GALNT14, RNF182, FSTL5, SSTR2, SPINK1, PACRG, SCIMP, MUC16, EDNRA, IL1R2, ASL, SLC2A4, SYT17, TENT5C, HSPA8, MSRB3, CDKAL1, NELL1, GAD2, CD86, PGC, MYCN, FERMT1, TFF2, RBP4, USP46, CPNE3, HSP90B1, HMGN1, TFF1, P2RY6, IL13, REG1B, TP53I3, CGA, CXCR3, GRIA3, FAM216B, PCOLCE2, PCSK1N, TNFRSF12A, SPATA13, WFDC2, TUBA1B, SLC30A2, NKG7, PHOX2B, TEX9, PEG3, POU2F3, TNS1, EDN1, TMSB15A, GCKR, JCHAIN, MUSTN1, CYS1, CTSB, LUZP2, FAU

Column: 12915_2023_1728_MOESM1_ESM.xlsx-TableS1-Unnamed_44
Genes (147): DPM3, TFF2, LRCH1, PTPN18, TENT5C, PDGFRA, PIH1D2, ATG16L2, FAM222A, DOK3, GADD45G, RBP1, EHBP1L1, LAPTM4A, IL1A, PLVAP, FANK1, TCL1A, CTNNB1, IL2RA, GPR65, ASS1, CRIP2, NNMT, PRRT2, SERPINF1, REG3A, HMOX1, CCN2, VCAM1, LAPTM4B, PRDX2, MAG, FOXC1, SLC1A3, PIK3CA, TUBB4B, STC2, LMO2, MUSTN1, MYH11, WDR1, CNTNAP2, TACSTD2, CEACAM1, VAMP2, WFDC2, GM2A, CPNE6, TMED3, UPK3A, CYP2J2, DCLK1, GAN, CYTH4, TP53INP1, FTL, KLRD1, CHST1, ATP6AP1, CPOX, ZAP70, EFNA1, ARID3A, ITGA4, GCNT3, ZG16B, POLE4, TREH, FZD6, MZB1, PLD1, IGSF6, IL1R2, FCGR2B, LCN2, NPR1, CCN1, GRIA4, FAS, SLC35F2, TMEM232, SGMS1, SMG8, SMN1, PENK, HBG1, CD19, CNN1, ST6GAL1, DAPP1, JUN, HEY2, NFATC3, TCP1, SPTSSB, CD28, LRP8, GIMAP1, CYP17A1, FCER2, FKBP3, ZNF354C, STAT3, SH3RF2, HDC, TTN, TTC24, TAC1, SNED1, SOSTDC1, CLEC7A, TFF3, SHD, GALNTL6, ID3, GNG11, PIM2, CHIT1, E2F8, GABBR2, ELOVL5, PPP1R14C, CD44, PTH1R, CDK1, HIP1, TLN2, HSPB1, CDX2, FAH, MIMS2, MEDAG, EEF2, ITGAM, KLF1, RESP18, FXYD1, HSPA5, TRPC3, FMO5, NR4A2, SLC2A13, NGF, CHAT, GNGT2, TCF7

Column: 12915_2023_1728_MOESM1_ESM.xlsx-TableS1-Unnamed_45
Genes (147): UBXN2B, ACTN1, HSPA8, ANK3, PIRT, LRP8, CLDN5, CRYAB, PTPRA, IFT25, GPR146, IL4, SLC30A5, MYH6, TENT5C, CSF3, SRF, GPX4, ATP6AP2, SLC38A3, C4BPA, GUSB, CSDE1, CSF2RB, SLC11A2, EAF2, DUSP23, HAVCR2, SYTL2, EGFL7, RIIAD1, FAM76A, MFAP4, ITGA5, GBA1, EMP3, ELFN2, CHST1, BTLA, GBP4, OPTN, ITGAL, DBI, IFT20, RESP18, NKAIN4, SPARCL1, FBXW9, SLC38A1, KRT8, ITGA6, CHN1, FOXA1, NOSTRIN, CD81, WFDC1, CYP4B1, PKP4, IL18, STAT3, GAMT, FCER2, LEF1, THSD4, GARNL3, LRRC49, PKHD1L1, STARD13, LGALS7, ITGAX, ITGA2, IL1B, FGFR1, ZFP36L1, GPX1, DOCK2, TAGLN, MYH11, FXYD2, CLEC7A, LY6D, CHODL, GSTT2, DERA, ATP10D, VAMP1, CXCL5, MATN2, IFITM2, NCF2, CSRP1, PI16, ITGAM, ZNF571, CYP1A1, NCAM1, BGN, TAS1R2, MAPK7, SPI1, ISG20, GNA13, VNN1, YRDC, DKKL1, TMEM176B, LDLRAP1, CYTL1, HFE, CCR2, RELN, TP53INP2, SCNN1A, SLC43A3, THY1, FGD2, HBG2, CLEC10A, GNAI1, TXNDC2, EREG, PRKCA, IL1R1, SCGN, GABRG1, FOXC2, RAB27A, TTC21A, FADS1, SMAD1, GABRP, NHLH2, TRDN, ITPR2, VASH1, UACA, LGALS1, LSM6, RNASE1, ITM2A, EFNB3, PTPN6, ITGA2B, JUN, TSPAN8, PRF1, HP

Column: 12915_2023_1728_MOESM1_ESM.xlsx-TableS1-Unnamed_46
Genes (142): CTSS, CXCR4, ATP6V0B, FOXD1, CHST1, VTCN1, DST, GADD45B, ELK3, FGFR2, KRT18, MCAM, THSD7B, SEC11C, S100A11, ITGB1, ITGAX, LIM2, ARHGAP45, CALD1, MYH6, FECH, CSE1L, GUSB, MCM7, TM4SF1, CD24, NKAIN3, KANK3, CHD7, MAL2, SOX18, TNFSF10, DMC1, ELMOD1, ANKRD37, AKAP12, GATA3, EIF3E, CD69, RAB3B, EPHX1, LSM8, DAB1, CCR2, PKP3, DCUN1D4, MFAP5, SCG5, JAML, GATA2, LOXL1, CCR3, SPN, ITGAM, TAS1R3, NCF4, HSPD1, TGFBI, FFAR1, CLEC14A, CSPP1, VSTM4, SAMD3, ZBTB1, SLC38A2, GTF2A2, WSCD1, MCEE, IL4I1, ATP2B4, RAB7B, HAPLN3, ARHGDIB, ADIPOQ, GDPD3, TTC29, SLC12A1, PNOC, VASP, BGN, GRIA3, TSC22D1, PROX1, SERPINI2, FOXJ1, NGFR, ACTN2, CSF2RB, TM4SF5, ITGA6, IL1B, JDP2, HBM, GATA1, OSR1, CYP1A2, UGDH, FZD6, TP53RK, ECT2, ITGA4, H3-3B, GAS2L3, SULT1E1, F13A1, FAR2, PLCE1, VWA5A, SLC38A5, MUC3A, VDR, CLDN5, IL4R, TNFRSF19, ENTPD1, CSRP3, KANK1, GPC3, CYP4B1, PRUNE2, DCN, PPM1E, TIMM17A, STK32A, ARHGAP15, ROPN1L, DLGAP2, MYL9, RGS5, IL33, DES, IFITM3, FCHSD2, ITM2B, NTSR2, EBF1, MARK2, RNASE4, C4BPB, GABARAPL1, RASSF6
